Source: Rummagene, which extracts columns of genes from supplementary tables. Genes are given as human symbols even where the study used another organism, and not in the table's order.

Genes (11): AKR1C1 HMGB1 NR0B2 NR1H4 NR1I2 NR2F1 SIRT1 SULT2A1 UGT1A1 UGT1A6 UGT2A1
Column: animals-15-02199.nxml-Table_1-Abbreviation

Paper: PMC12345468
